Paper: PMC11921692
Source: Rummagene, which extracts columns of genes from supplementary tables. Genes are given as human symbols even where the study used another organism, and not in the table's order.

Column: 12964_2025_Article_2123.nxml-Table_1-USPs
Genes (13): CYLD JUP USP10 USP12 USP14 USP18 USP2 USP20 USP22 USP25 USP28 USP38 USP4

Column: 12964_2025_Article_2123.nxml-Table_3-USPs
Genes (7): CYLD USP10 USP11 USP22 USP47 USP49 USP7

Column: 12964_2025_Article_2123.nxml-Table_3-Molecule_targets
Genes (5): DUSP1 KDM3A NFKB1 SMAD4 TRAF3
